Paper: PMC3230714
Gene lists read by software from the paper's tables and supplementary files (Rummagene). Names were converted to human gene symbols, whatever the organism studied; row order is not kept.

Column: v1.xml-Table_1-Genesymbol
Genes (62): BNIP3L, CARD10, CCL2, CCN1, CCNG1, CCNG2, DKK1, ELMOD2, ENC1, EPHA2, F3, GPATCH4, HAS3, HBEGF, HEATR1, IFIT2, INSIG1, ISG20L2, JAG1, LAMB3, LMO4, LUC7L, LYAR, MAT2A, MEGF9, METAP2, MORC4, MRPS2, NBR1, NHSL1, NIFK, NOB1, NOC3L, NSUN2, NUP35, PCMTD1, PFKFB3, PLK2, PNN, PNPT1, POLR1E, POP1, PRKCH, PUS3, PWP2, RBM34, RND3, RRAD, SCD, SERPINE1, SLC25A32, SLC41A1, SYTL2, TCEAL8, TGFB2, TMEM135, TP53INP1, UTP14A, VEGFC, WDR73, ZNF239, ZYX
